Paper: PMC3426896
Gene lists read by software from the paper's tables and supplementary files (Rummagene). Names were converted to human gene symbols, whatever the organism studied; row order is not kept.

Column: jclinpath-2012-200716.nxml--Gene_name
Caption: core biopsies and surgical specimens with Pearson correlation coefficients ranging from 0.65 to 0.89 (**table 2**)  Analysed genes and correlation between core biopsy and surgical specimensAZGP1BIRC5DHCR7IL6STMGPRBBP8STC2UBE2CEndoPredict score
Genes (8): AZGP1 BIRC5 DHCR7 IL6ST MGP RBBP8 STC2 UBE2C
